Paper: PMC9578707 (part 1 of 11)
Gene lists read by software from the paper's tables and supplementary files (Rummagene). Names were converted to human gene symbols, whatever the organism studied; row order is not kept.

Column: elife-81398.nxml--Screen
Caption: of novel PPIs observed in screen is visualized in Figure 2E and summarized in **Table 1**  Summary of the new protein-protein interactions (PPIs) tested in this study.Source indicates whether the PPI was discovered in the indicated CRISPR activation (CRISPRa) enrichment screen (Screen) or by phylogenetic homology analysis (PHA). Assay indicates whether interaction was tested by SPR or CSS (SPR conditions are included in Figure 2—source data 5 )PTPRAPTPRDPTPRFPTPRSPTPRURNF167ROR1MFRPSMOC1SMOC2KIR3DL1KIR3DL2KIR3DL3KIR2DL5ACD36
Genes (11): GAS1, LY6H, NRN1, OMG, OSTN, PTN, SCRG1, SMOC1, TAFA2, TAFA5, VWC2L

Column: elife-81398.nxml--Hit
Genes (15): CD36, KIR2DL5A, KIR3DL1, KIR3DL2, KIR3DL3, MFRP, PTPRA, PTPRD, PTPRF, PTPRS, PTPRU, RNF167, ROR1, SMOC1, SMOC2

Column: elife-81398-fig2-data3.xlsx-Data_S2-Gene
Caption: in Figure 2—figure supplement 4, and a fully annotated dataset can be found in **Figure 2—source data 3**  Gene disease association (GDA) data.GDA data for all 20 high-priority candidates used in the CRISPR activation (CRISPRa) enrichment screening workflow. Data was obtained from the DisGenet database and visualized with Cytoscape (v3.9.1)
Genes (20): CDNF, GAS1, ISM1, KRTDAP, LY6H, MDK, MYOC, NRN1, NRN1L, OMG, OSTN, PTN, SCRG1, SMOC1, SPARC, STC1, STC2, TAFA2, TAFA5, VWC2L

Column: elife-81398-fig2-data3.xlsx-Data_S2_Pivot-Type
Genes (18): CDNF, GAS1, ISM1, KRTDAP, MDK, MYOC, NRN1, OMG, OSTN, PTN, SCRG1, SMOC1, SPARC, STC1, STC2, TAFA2, TAFA5, VWC2L

Column: elife-81398-fig2-data5.xlsx-Data_S4-Ligand_bio
Caption: indicates whether interaction was tested by SPR or CSS (SPR conditions are included in **Figure 2—source data 5**)  Surface plasmon resonance (SPR) conditions.Table of SPR conditions for all ligand-analyte pairs tested including ligand RU, maximum analyte concentration, analyte RU at maximum concentration, injection time (s), injection rate (µl/min), dissociation time (s), regeneration conditions and fit data
Genes (23): BST2, IGSF23, KIR3DL1, KIR3DL3, MDK, MFRP, OMG, PTN, PTPRA, PTPRD, PTPRF, PTPRJ, PTPRK, PTPRM, PTPRS, PTPRT, PTPRU, RNF167, ROR1, SMOC1, SMOC2, TAFA2, TAFA5

Column: elife-81398-fig2-data5.xlsx-Data_S4-Analyte_bio-
Genes (19): GAS1, KIR3DL1, MCAM, MDK, OMG, OSTN, PTN, PTPRD, PTPRF, PTPRJ, PTPRK, PTPRM, PTPRS, PTPRT, PTPRU, RNF128, RNF167, SMOC1, TAFA2

Column: elife-81398-fig2-data4.xlsx-S0027-A1-Symbol
Caption: rounds of selection, followed by deep sequencing and statistical analysis using the casTLE framework (**Figure 2—source data 4**)  CRISPR activation (CRISPRa) casTLE statistical analysis.Analysis results for CRISRPa enrichment screens using the casTLE statistical framework with casTLE effect, casTLE score, pValue, combined ESP score, minimal and maximum estimated effect, number and ID of gRNAs detected for each screen in both libraries and round of selection
Genes (1402): A3GALT2, AADACL4, ABHD13, ABHD2, ACP3, ACVR1, ACVR1B, ACVR1C, ACVR2A, ACVR2B, ACVRL1, ADCK2, ADCK5, ADIG, AGER, AJAP1, ALCAM, ALK, AMIGO1, AMIGO2, AMIGO3, AMN, ANTKMT, ANTXR1, ANTXR2, AP5S1, APCDD1, APCDD1L, APLP1, APLP2, APMAP, APOL4, APP, AREG, AREL1, ARHGAP42, ARL10, ARMC10, ARMCX2, ARMCX3, ARMCX6, ARSD, ASGR2, ATPSCKMT, AVL9, AXL, BAMBI, BCAM, BDNF, BET1, BET1L, BLTP1, BMPR1A, BMPR1B, BOC, BRICD5, BST2, BTC, BTLA, BTN2A1, BTN3A1, BTN3A2, BTN3A3, BTNL2, BTNL3, BTNL8, BTNL9, C2CD2L, CABLES2, CABP7, CACHD1, CADM1, CADM2, CADM3, CADM4, CALN1, CALY, CANX, CCDC107, CCDC136, CCDC144A, CCDC167, CCDC47, CCL5, CCL7, CD109, CD163, CD163L1, CD164, CD164L2, CD180, CD1A, CD1B, CD1D, CD1E, CD200R1, CD207, CD209, CD22, CD226, CD244, CD247, CD248, CD27, CD274, CD276, CD28, CD300A, CD300C, CD300E, CD300LB, CD300LD, CD300LF, CD300LG, CD302, CD320, CD33, CD3E, CD3G, CD40, CD44, CD46, CD48, CD5, CD52, CD55, CD58, CD59, CD6, CD68, CD69, CD7, CD70, CD72, CD74, CD79A, CD79B, CD80, CD83, CD84, CD86, CD8A, CD8B, CD93, CD96, CD99, CD99L2, CDCP1, CDH1, CDH10, CDH12, CDH15, CDH16, CDH17, CDH19, CDH2, CDH20, CDH22, CDH23, CDH24, CDH26, CDH3, CDH4, CDH5, CDH6, CDH7, CDHR1, CDHR2, CDHR3, CDHR4, CDHR5, CDON, CDRT15L2, CEACAM1, CEACAM20, CEACAM21, CEACAM3, CEACAM4, CEACAM6, CEACAM7, CEMIP2, CEND1, CFAP57, CHIC1, CHIC2, CHL1, CHODL, CHST9, CIP2A, CISD2, CKAP4, CLEC10A, CLEC12A, CLEC12B, CLEC14A, CLEC17A, CLEC1A, CLEC1B, CLEC2A, CLEC2L, CLEC4A, CLEC4C, CLEC4D, CLEC4E, CLEC4F, CLEC4G, CLEC4M, CLEC6A, CLEC9A, CLGN, CLMN, CLMP, CLSTN1, CLSTN2, CLSTN3, CLTRN, CNMD, CNPPD1, CNST, CNTFR, CNTN6, CNTNAP1, CNTNAP2, CNTNAP3, CNTNAP3B, CNTNAP4, CNTNAP5, COL13A1, COL17A1, COL25A1, COLEC12, CR1, CR2, CRB1, CRB2, CRB3, CRELD1, CRYAB, CSF1, CSF1R, CSF2RA, CSF2RB, CSMD1, CSMD2, CSMD3, CSPG4, CSPG5, CTLA4, CTXN1, CTXN2, CTXN3, CUZD1, CX3CL1, CXADR, CXCL16, CYYR1, DAG1, DCAF17, DCAKD, DCBLD1, DCBLD2, DCC, DCHS1, DCHS2, DCP1B, DDR2, DENND1A, DENND1B, DENND3, DEUP1, DEXI, DGCR2, DLK1, DLK2, DLL1, DLL3, DLL4, DMRT2, DMXL2, DNAAF10, DNAJB12, DNAJB14, DNAJC1, DNAJC10, DNAJC11, DNAJC15, DNAJC16, DNAJC18, DNAJC30, DNAJC4, DNAJC5, DNAJC5B, DNAJC5G, DNER, DOK7, DONSON, DOP1A, DPH7, DSC1, DSC2, DSC3, DSCAM, DSCAML1, DSG1, DSG2, DSG3, DSG4, DYRK2, DZIP3, ECSCR, EDA, EDA2R, EDAR, EEF1E1, EFNA3, EFNA4, EFNA5, EFNB1, EFNB2, EFNB3, EGF, EGFR, EIF3L, ELAPOR1, ELAPOR2, ELFN1, ELFN2, ELMOD1, ELP6, EMD, ENG, ENTREP1, EPB41L3, EPCAM, EPGN, EPHA10, EPHA2, EPHA7, EPHB1, EPHB3, EPHB4, EPOR, EQTN, EREG, ERLN, ERMAP, ERVV-1, ESAM, ESYT2, ESYT3, EVA1A, EVA1C, EVC, EVC2, EVI2A, EVI2B, EXD2, F11R, F3, FAM162A, FAM162B, FAM163A, FAM163B, FAM171A1, FAM171A2, FAM171B, FAM174A, FAM174B, FAM187A, FAM187B, FAM209A, FAM209B, FAM234A, FAM3A, FAM3B, FAM3D, FASLG, FAT1, FAT2, FAT3, FCAMR, FCAR, FCER2, FCGR1A, FCGR2A, FCGR2B, FCGR3B, FCGRT, FCMR, FCN1, FCRL1, FCRL3, FCRL4, FCRL5, FCRL6, FCRLA, FER1L6, FGFR1, FGFR2, FGFR3, FGFR4, FGFRL1, FIG4, FLRT1, FLRT2, FLRT3, FLT1, FLT3, FLT3LG, FLT4, FNDC3A, FNDC3B, FNDC4, FNDC5, FNDC9, FOCAD, FOLR1, FOLR2, FRAS1, FREM2, FRMD3, FRMD5, FSD1L, FUT3, GFRA1, GFRA3, GFRAL, GHR, GINM1, GLCCI1, GLIPR1, GLIPR1L2, GLT8D1, GP1BA, GP1BB, GP2, GP5, GP6, GP9, GPA33, GPATCH2L, GPC1, GPC3, GPC4, GPIHBP1, GPNMB, GPSM2, GRAMD1A, GRAMD1B, GRAMD1C, GRAMD2A, GRAMD2B, GREB1, GULP1, GYPA, GYPB, GYPC, GYPE, HACL2, HAPLN3, HAVCR1, HAVCR2, HBD, HBEGF, HBS1L, HCST, HEG1, HEPACAM, HEPHL1, HERPUD2, HHIP, HHLA2, HILPDA, HJV, HLA-A, HLA-B, HLA-C, HLA-DMA, HLA-DMB, HLA-DOA, HLA-DOB, HLA-DPA1, HLA-DPB1, HLA-DQA1, HLA-DQA2, HLA-DQB1, HLA-DQB2, HLA-DRA, HLA-DRB5, HLA-E, HLA-G, HPS3, HRK, HTATIP2, ICA1, ICAM1, ICAM2, ICAM3, ICAM5, ICOS, ICOSLG, IER3, IFI30, IFI6, IFNAR1, IFNGR1, IFNGR2, IFNLR1, IFRD1, IFRD2, IGDCC3, IGDCC4, IGF1R, IGF2, IGF2R, IGFALS, IGFLR1, IGSF11, IGSF23, IGSF3, IGSF5, IGSF8, IGSF9, IGSF9B, IL10RB, IL11RA, IL12A, IL12RB1, IL12RB2, IL13RA1, IL13RA2, IL15RA, IL17RA, IL17RB, IL17RC, IL17RD, IL17RE, IL18R1, IL18RAP, IL19, IL1R1, IL1R2, IL1RAP, IL1RAPL1, IL1RAPL2, IL20RA, IL20RB, IL21R, IL22RA1, IL27RA, IL2RA, IL2RB, IL2RG, IL31RA, IL33R, IL36R, IL3RA, IL4R, IL5RA, IL6R, IL6ST, ILDR2, INSR, INSRR, INTS2, IQCF1, IQCF3, IQCF5, IRAG1, IRAG2, ISLR2, ITFG1, ITGA1, ITGA11, ITGA2, ITGA2B, ITGA3, ITGA4, ITGA5, ITGA6, ITGA7, ITGA8, ITGA9, ITGAD, ITGAE, ITGAL, ITGAM, ITGAV, ITGAX, ITGB1, ITGB2, ITGB3, ITGB4, ITGB5, ITGB6, ITGB7, ITGB8, ITM2A, ITM2B, ITM2C, ITPRIP, ITSN1, IZUMO2, JAG1, JAG2, JAM2, JAM3, JAML, JPH1, JPH2, JPH3, JPH4, JTB, KANSL1L, KASH5, KDR, KHDC1, KIAA0319, KIAA1549L, KIAA2013, KIR2DL3, KIR3DL1, KIR3DL2, KIR3DL3, KIRREL1, KIRREL2, KIRREL3, KIT, KITLG, KL, KLRC1, KLRC2, KLRC3, KLRD1, KLRF2, KLRG1, KLRG2, KLRK1, KREMEN1, KREMEN2, KTN1, L1CAM, LAG3, LAIR1, LAT, LAX1, LAYN, LCTL, LDLR, LDLRAD1, LDLRAD3, LDLRAD4, LEMD1, LENG8, LIFR, LILRA1, LILRA2, LILRA5, LILRA6, LILRB2, LILRB3, LILRB4, LILRB5, LINGO1, LINGO2, LINGO3, LINGO4, LITAF, LMAN1, LMAN2, LMO7, LMTK1, LMTK2, LMTK3, LRBA, LRCH1, LRCH3, LRCH4, LRFN1, LRFN2, LRFN3, LRFN4, LRFN5, LRIG1, LRIG2, LRIT1, LRIT2, LRIT3, LRP1, LRP10, LRP11, LRP12, LRP1B, LRP2, LRP3, LRP4, LRP5, LRP6, LRP8, LRRC15, LRRC19, LRRC24, LRRC25, LRRC26, LRRC3, LRRC32, LRRC37A2, LRRC37A3, LRRC38, LRRC3B, LRRC3C, LRRC4, LRRC4B, LRRC4C, LRRC52, LRRC53, LRRC66, LRRC70, LRRN1, LRRN2, LRRN3, LRRN4, LRRN4CL, LRRTM1, LRRTM2, LRRTM3, LRRTM4, LRTM1, LRTM2, LRTM3, LSAMP, LSMEM1, LST1, LTBR, LTK, LY6D, LY6E, LY6G5C, LY6G6C, LY6G6D, LY6G6F, LY6K, LY75, LY75-CD302, LY9, LYNX1, LYPD3, LYPD5, LYVE1, M6PR, MADCAM1, MAGEA4, MAGED4, MAGED4B, MAGEH1, MAMDC4, MANSC1, MANSC4, MARCO, MCAM, MDFIC, MED23, MEGF10, MEGF11, MEGF8, MEGF9, MEMO1, MERTK, MET, MFAP3, MFAP3L, MFRP, MIA2, MICA, MICB, MILR1, MIMS1, MINAR1, MINAR2, MKKS, MLANA, MLEC, MLLT10, MOSPD2, MPEG1, MPHOSPH10, MPL, MPZ, MPZL1, MPZL2, MPZL3, MR1, MRAP, MRAP2, MRC2, MSLN, MSR1, MST1R, MTCL3, MTDH, MUC1, MUC12, MUC13, MUC16, MUC17, MUC21, MUC22, MUC3A, MUC4, MUCL3, MXRA8, MYOF, MYORG, NAV3, NBAS, NBEA, NCEH1, NCLN, NCMAP, NCR1, NCR2, NCR3, NCR3LG1, NCSTN, NDN, NDRG2, NDUFC2-KCTD14, NECTIN1, NECTIN2, NECTIN3, NECTIN4, NEGR1, NELL2, NEO1, NETO1, NETO2, NFAM1, NFASC, NGFR, NLGN2, NLGN3, NLGN4X, NLGN4Y, NNAT, NOL6, NOMO1, NOMO2, NOMO3, NOTCH1, NOTCH2, NOTCH3, NOTCH4, NPDC1, NPHS1, NPHS2, NPR2, NPR3, NPTN, NRCAM, NRG1, NRG2, NRN1, NRP1, NRROS, NRXN1, NRXN2, NRXN3, NSG1, NTM, NTRK1, NTRK2, NTRK3, NUAK2, NXPE1, OC90, OGFOD3, OLR1, OSBPL5, OSBPL8, OSCAR, OSMR, OSTM1, OTOF, PACRG, PALD1, PARM1, PARVA, PBXIP1, PCDH1, PCDH10, PCDH11X, PCDH12, PCDH15, PCDH17, PCDH18, PCDH19, PCDH7, PCDH8, PCDH9, PCDHA1, PCDHA12, PCDHA13, PCDHA3, PCDHA4, PCDHA5, PCDHA6, PCDHA7, PCDHA8, PCDHAC1, PCDHAC2, PCDHB1, PCDHB11, PCDHB13, PCDHB14, PCDHB15, PCDHB2, PCDHB3, PCDHB4, PCDHB5, PCDHB6, PCDHB7, PCDHGA1, PCDHGA11, PCDHGA12, PCDHGA2, PCDHGA3, PCDHGA5, PCDHGA6, PCDHGA7, PCDHGB1, PCDHGB2, PCDHGB3, PCDHGB4, PCDHGB5, PCDHGB6, PCDHGB7, PCDHGC4, PCDHGC5, PDCD1, PDCD1LG2, PDGFRA, PDGFRB, PDLIM5, PEAR1, PECAM1, PFDN1, PFN2, PGRMC1, PGRMC2, PI16, PIANP, PIGR, PIK3IP1, PILRA, PILRB, PKHD1, PKHD1L1, PLAAT1, PLAAT2, PLAAT4, PLAUR, PLIN1, PLIN5, PLSCR4, PLSCR5, PLVAP, PLXDC1, PLXDC2, PLXNA1, PLXNA2, PLXNA3, PLXNA4, PLXNB1, PLXNB2, PLXNB3, PLXNC1, PLXND1, PMEL, PMEPA1, PNLDC1, PODXL, PODXL2, POLR2J3, PPFIA1, PPP1R3A, PRAP1, PRIMA1, PRND, PRNP, PROCR, PROS1, PRRG1, PRRG2, PRRG3, PRRG4, PRUNE2, PSCA, PTGFRN, PTPRA, PTPRB, PTPRD, PTPRE, PTPRF, PTPRG, PTPRH, PTPRJ, PTPRK, PTPRM, PTPRN, PTPRN2, PTPRQ, PTPRR, PTPRS, PTPRT, PTPRU, PTPRZ1, PTTG1IP, PVR, PVRIG, RAB18, RAET1E, RAET1G, RAET1L, RAMP1, RAMP2, RAMP3, RCAN2, RDH16, RECK, RELCH, RELL1, RELL2, RELT, RET, RGMB, RGS9BP, RGSL1, RMDN2, RNF112, RNF122, RNF133, RNF144A, RNF144B, RNF148, RNF149, RNF152, RNF167, RNF180, RNF183, RNF222, RNF24, RNF43, ROBO1, ROBO2, ROBO3, ROBO4, ROR1, ROR2, RPGR, RPRM, RPRML, RTBDN, RTL1, RTN4R, RTP1, RTP2, RTP3, RTP4, RYK, S100A10, SAMD5, SAYSD1, SCARA3, SCARA5, SCARB1, SCARB2, SCARF2, SCIMP, SDK2, SECTM1, SEL1L, SEL1L2, SELE, SELENOK, SELENOT, SELL, SELP, SELPLG, SEMA4A, SEMA4B, SEMA4C, SEMA4D, SEMA4F, SEMA4G, SEMA5A, SEMA5B, SEMA6A, SEMA6B, SEMA6C, SEMA6D, SEMA7A, SERAC1, SERF1A, SERF1B, SERTM1, SEZ6L, SEZ6L2, SGCA, SGCB, SGCD, SGCG, SGCZ, SH3TC1, SHISAL1, SHISAL2A, SHISAL2B, SHLD2, SIGIRR, SIGLEC1, SIGLEC10, SIGLEC11, SIGLEC12, SIGLEC14, SIGLEC15, SIGLEC5, SIGLEC6, SIGLEC7, SIGLEC8, SIGLEC9, SIGLECL1, SIGMAR1, SIRPA, SIRPB1, SIRPB2, SIRPG, SIT1, SLAMF1, SLAMF6, SLAMF8, SLAMF9, SLFN12L, SLIT2, SLITRK1, SLITRK2, SLITRK3, SLITRK4, SLITRK5, SLITRK6, SMAGP, SMCO2, SMCO3, SMCO4, SMG8, SMG9, SMIM1, SMIM10, SMIM12, SMIM14, SMIM17, SMIM19, SMIM2, SMIM20, SMIM21, SMIM22, SMIM3, SMIM5, SMIM8, SMIM9, SMLR1, SMOC2, SMYD4, SNPH, SORCS1, SORCS2, SORCS3, SORL1, SPACA1, SPATA3, SPATA31D1, SPATA31E1, SPATA31F1, SPATA9, SPEM1, SPINT1, SPINT2, SPRED1, SPRED2, SPRED3, SPRY1, SPRY2, SPRY3, SPRY4, SSBP2, SSMEM1, ST14, STAB1, STAB2, STX12, STX16, STX18, STX1B, STX2, STX3, STX5, STX6, STX7, STX8, SUSD1, SUSD2, SUSD3, SUSD4, SUSD6, SYBU, SYT14, SYT15, SYT2, SYT3, SYT5, SYT6, SYT7, SYT8, SYT9, TACSTD2, TAPBPL, TARM1, TAX1BP1, TBC1D23, TBC1D3, TBC1D30, TBC1D5, TBC1D7, TCTA, TCTN2, TCTN3, TECTA, TECTB, TENM1, TENM2, TENM3, TENM4, TEX101, TEX264, TEX29, TEX38, TFRC, TGFA, TGFBR1, TGFBR3, TGFBR3L, THAP4, THBD, THSD1, THSD4, THSD7A, THSD7B, THY1, TIE1, TIMD4, TLR10, TLR2, TLR3, TLR4, TLR5, TLR7, TLR8, TMCO2, TMCO5A, TMED1, TMED10, TMED2, TMED3, TMED4, TMED5, TMED6, TMED7, TMED9, TMEFF1, TMEM106A, TMEM106B, TMEM108, TMEM11, TMEM119, TMEM130, TMEM131L, TMEM132A, TMEM132B, TMEM132C, TMEM132D, TMEM132E, TMEM154, TMEM158, TMEM167A, TMEM183A, TMEM190, TMEM191B, TMEM207, TMEM210, TMEM213, TMEM240, TMEM252, TMEM51, TMEM52, TMEM53, TMEM59, TMEM59L, TMEM61, TMEM89, TMEM9, TMEM92, TMEM95, TMEM98, TMEM9B, TMIGD1, TMIGD2, TMX1, TMX4, TNFRSF10C, TNFRSF11A, TNFRSF12A, TNFRSF13B, TNFRSF13C, TNFRSF14, TNFRSF17, TNFRSF18, TNFRSF19, TNFRSF1A, TNFRSF1B, TNFRSF25, TNFRSF4, TNFRSF8, TNFRSF9, TNFSF11, TNFSF13B, TNFSF14, TNFSF8, TNMD, TP53I13, TPBG, TPBGL, TRAF3IP3, TRAT1, TRDN, TREM1, TREM2, TREML1, TREML2, TREML4, TRIL, TRIM13, TRIM55, TRIM59, TRIQK, TSC2, TSNARE1, TTC14, TTI2, TXNDC11, TXNDC15, TXNDC16, TYRO3, TYROBP, TYRP1, ULBP1, ULBP2, UMODL1, UNC5A, UNC5B, UNC5C, UNC5D, UNC79, UPK2, UPK3A, UPK3B, UPK3BL1, UQCC5, VASN, VCAM1, VLDLR, VOPP1, VSIG1, VSIG10, VSIG10L, VSIG2, VSIG4, VSIG8, VSTM1, VSTM4, VSTM5, WDFY4, WDR11, WDR33, WDR83OS, WHRN, WNT10A, XG, ZAN, ZNRF3, ZP1, ZP2, ZP3, ZP4, ZPLD1

Column: elife-81398-fig2-data4.xlsx-S0060-A1-Symbol
Genes (1361): A3GALT2, AADACL4, ABHD13, ABHD2, ACP3, ACVR1, ACVR1B, ACVR1C, ACVR2A, ACVRL1, ADCK2, ADCK5, ADIG, AGER, AJAP1, ALCAM, ALK, AMIGO1, AMIGO2, AMIGO3, AMN, ANTKMT, ANTXR1, ANTXR2, AP5S1, APCDD1, APCDD1L, APLP1, APLP2, APMAP, APOL4, APP, AREG, AREL1, ARHGAP42, ARL10, ARMC10, ARMCX2, ARMCX3, ARMCX6, ARSD, ASGR2, ATPSCKMT, AVL9, AXL, BAMBI, BCAM, BDNF, BET1, BET1L, BLTP1, BMPR1A, BMPR1B, BOC, BRICD5, BST2, BTC, BTLA, BTN3A1, BTN3A2, BTN3A3, BTNL3, BTNL8, BTNL9, C2CD2L, CABP7, CACHD1, CADM1, CADM2, CADM3, CADM4, CALN1, CALY, CCDC107, CCDC136, CCDC167, CCDC47, CCL5, CCL7, CD109, CD163L1, CD164, CD164L2, CD180, CD1A, CD1B, CD1D, CD1E, CD200R1, CD207, CD209, CD22, CD226, CD244, CD247, CD248, CD27, CD274, CD276, CD28, CD300A, CD300C, CD300E, CD300LB, CD300LD, CD300LF, CD300LG, CD302, CD320, CD33, CD3D, CD3E, CD3G, CD40, CD44, CD46, CD48, CD5, CD52, CD55, CD58, CD59, CD6, CD68, CD69, CD7, CD70, CD72, CD74, CD79A, CD79B, CD80, CD83, CD84, CD86, CD8A, CD8B, CD93, CD96, CD99, CD99L2, CDCP1, CDH1, CDH10, CDH12, CDH15, CDH16, CDH17, CDH18, CDH19, CDH2, CDH20, CDH22, CDH23, CDH24, CDH26, CDH3, CDH4, CDH7, CDH8, CDHR1, CDHR2, CDHR3, CDHR4, CDHR5, CDON, CDRT15L2, CEACAM1, CEACAM20, CEACAM21, CEACAM3, CEACAM4, CEACAM6, CEACAM7, CEMIP2, CEND1, CFAP57, CHIC1, CHIC2, CHL1, CHODL, CHST9, CIP2A, CISD2, CKAP4, CLEC10A, CLEC12A, CLEC12B, CLEC14A, CLEC17A, CLEC1B, CLEC2A, CLEC2L, CLEC4A, CLEC4C, CLEC4E, CLEC4F, CLEC4G, CLEC4M, CLEC9A, CLGN, CLMN, CLMP, CLSTN1, CLSTN2, CLSTN3, CLTRN, CNMD, CNPPD1, CNST, CNTFR, CNTN6, CNTNAP2, CNTNAP3, CNTNAP3B, CNTNAP4, CNTNAP5, COL13A1, COL17A1, COL25A1, COLEC12, CR1, CR2, CRB2, CRB3, CRELD1, CRTAM, CRYAB, CSF1, CSF1R, CSF2RA, CSF2RB, CSMD1, CSMD2, CSMD3, CSPG5, CTLA4, CTXN1, CTXN2, CTXN3, CUZD1, CX3CL1, CXCL16, CYYR1, DAG1, DCAF17, DCAKD, DCBLD1, DCBLD2, DCC, DCHS1, DCHS2, DCP1B, DDR2, DENND1A, DENND1B, DENND3, DEUP1, DEXI, DGCR2, DLK1, DLK2, DLL1, DLL3, DLL4, DMRT2, DMXL2, DNAAF10, DNAJB14, DNAJC1, DNAJC10, DNAJC11, DNAJC15, DNAJC16, DNAJC18, DNAJC30, DNAJC4, DNAJC5, DNAJC5B, DNAJC5G, DNER, DOK7, DONSON, DOP1A, DPH7, DSC1, DSC2, DSC3, DSCAM, DSCAML1, DSG1, DSG2, DSG3, DSG4, DYRK2, DZIP3, ECSCR, EDA, EDA2R, EDAR, EEF1E1, EFNA3, EFNA4, EFNA5, EFNB1, EFNB2, EFNB3, EGF, EIF3L, ELAPOR1, ELAPOR2, ELFN1, ELFN2, ELMOD1, ELP6, EMD, ENG, ENTREP1, EPB41L3, EPCAM, EPGN, EPHA10, EPHA2, EPHA7, EPHB1, EPHB3, EPHB4, EPOR, EQTN, EREG, ERLN, ERMAP, ERVMER34-1, ERVV-1, ESAM, ESYT2, ESYT3, EVA1A, EVA1C, EVC, EVC2, EVI2A, EXD2, F11R, F3, FAM162B, FAM163A, FAM163B, FAM171A1, FAM171A2, FAM174B, FAM187A, FAM187B, FAM209A, FAM209B, FAM234A, FAM3A, FAM3B, FAM3D, FASLG, FAT1, FAT2, FAT3, FATE1, FCAMR, FCAR, FCER1A, FCER2, FCGR1A, FCGR2A, FCGR3A, FCGR3B, FCGRT, FCN1, FCRL1, FCRL3, FCRL4, FCRL5, FCRL6, FCRLA, FER1L6, FGFR1, FGFR2, FGFR3, FGFR4, FGFRL1, FIG4, FLRT1, FLRT2, FLRT3, FLT1, FLT3, FLT3LG, FLT4, FNDC3A, FNDC3B, FNDC4, FNDC5, FNDC9, FOCAD, FOLR1, FOLR2, FRAS1, FREM2, FRMD3, FRMD5, FSD1L, FUT3, GFRA1, GFRA3, GFRAL, GHR, GINM1, GLCCI1, GLIPR1, GLIPR1L2, GLT8D1, GP1BA, GP1BB, GP2, GP5, GP6, GP9, GPA33, GPATCH2L, GPC1, GPC3, GPC4, GPIHBP1, GPNMB, GPSM2, GRAMD1B, GRAMD1C, GRAMD2B, GREB1, GULP1, GYPA, GYPB, GYPC, GYPE, HACL2, HAPLN3, HAVCR1, HAVCR2, HBEGF, HBS1L, HCST, HEG1, HEPACAM, HERPUD2, HHLA2, HILPDA, HJV, HLA-A, HLA-B, HLA-C, HLA-DMA, HLA-DMB, HLA-DOA, HLA-DOB, HLA-DPA1, HLA-DPB1, HLA-DQA1, HLA-DQB1, HLA-DQB2, HLA-DRA, HLA-DRB5, HLA-E, HLA-G, HPS3, HRK, HTATIP2, ICA1, ICAM1, ICAM2, ICAM3, ICAM5, ICOS, ICOSLG, IER3, IFI6, IFNAR1, IFNGR1, IFNLR1, IFRD1, IFRD2, IGDCC3, IGDCC4, IGF1R, IGF2, IGF2R, IGFALS, IGFLR1, IGSF11, IGSF23, IGSF3, IGSF5, IGSF8, IGSF9, IGSF9B, IL10RA, IL10RB, IL11RA, IL12A, IL12RB1, IL12RB2, IL13RA1, IL13RA2, IL15RA, IL17RA, IL17RB, IL17RC, IL17RD, IL17RE, IL18R1, IL18RAP, IL19, IL1R1, IL1R2, IL1RAP, IL1RAPL1, IL1RAPL2, IL20RA, IL20RB, IL21R, IL22RA1, IL27RA, IL2RB, IL2RG, IL31RA, IL33R, IL36R, IL3RA, IL4R, IL5RA, IL6R, IL6ST, IL7R, ILDR2, IMPG2, INSR, INSRR, INTS2, INTS5, IQCF1, IQCF3, IQCF5, IRAG1, IRAG2, ISLR2, ITFG1, ITGA1, ITGA10, ITGA11, ITGA2, ITGA2B, ITGA3, ITGA4, ITGA5, ITGA6, ITGA7, ITGA8, ITGA9, ITGAD, ITGAE, ITGAL, ITGAM, ITGAV, ITGAX, ITGB1, ITGB2, ITGB3, ITGB4, ITGB5, ITGB7, ITGB8, ITM2A, ITM2B, ITM2C, ITPRIP, ITSN1, IZUMO1, IZUMO2, JAG1, JAG2, JAM2, JAM3, JPH1, JPH2, JPH3, JPH4, JTB, KANSL1L, KASH5, KDR, KHDC1, KIAA0319, KIAA1549L, KIAA2013, KIR2DL3, KIR3DL1, KIR3DL2, KIR3DL3, KIRREL1, KIRREL2, KIRREL3, KIT, KITLG, KL, KLRB1, KLRC1, KLRC2, KLRD1, KLRF2, KLRG1, KLRG2, KLRK1, KREMEN1, KREMEN2, KTN1, L1CAM, LAG3, LAIR1, LAT, LAX1, LAYN, LCTL, LDLRAD1, LDLRAD3, LDLRAD4, LEMD1, LENG8, LIFR, LILRA1, LILRA2, LILRA4, LILRA6, LILRB2, LILRB3, LILRB4, LINGO1, LINGO2, LINGO3, LINGO4, LITAF, LMAN1, LMAN1L, LMAN2, LMO7, LMTK1, LMTK2, LMTK3, LRBA, LRCH1, LRCH3, LRCH4, LRFN1, LRFN2, LRFN4, LRFN5, LRIG1, LRIG2, LRIT1, LRIT2, LRIT3, LRP1, LRP10, LRP11, LRP12, LRP1B, LRP2, LRP3, LRP4, LRP6, LRP8, LRRC15, LRRC24, LRRC25, LRRC26, LRRC3, LRRC32, LRRC37A2, LRRC37A3, LRRC38, LRRC3B, LRRC3C, LRRC4, LRRC4B, LRRC4C, LRRC52, LRRC53, LRRC66, LRRC70, LRRN2, LRRN3, LRRN4, LRRN4CL, LRRTM1, LRRTM3, LRRTM4, LRTM1, LRTM2, LRTM3, LSAMP, LST1, LTBR, LTK, LY6D, LY6E, LY6G5C, LY6G6C, LY6G6D, LY6G6F, LY6K, LY9, LYNX1, LYPD3, LYPD5, LYVE1, M6PR, MADCAM1, MAGEA4, MAGED4, MAGED4B, MAGEH1, MAMDC4, MANSC1, MANSC4, MARCO, MCAM, MDFIC, MED23, MEGF10, MEGF11, MEGF8, MEGF9, MEMO1, MERTK, MET, MFAP3, MFAP3L, MFRP, MIA2, MICA, MICB, MIMS1, MINAR1, MINAR2, MKKS, MLANA, MLEC, MLLT10, MOSPD2, MPEG1, MPHOSPH10, MPL, MPZ, MPZL2, MPZL3, MR1, MRAP, MRAP2, MRC2, MSANTD3-TMEFF1, MSLN, MSR1, MST1R, MTCL3, MTDH, MUC1, MUC12, MUC13, MUC17, MUC21, MUC22, MUC3A, MUC4, MUCL3, MXRA8, MYEOV, MYOF, MYORG, MYRFL, NAV3, NBAS, NBEA, NCEH1, NCLN, NCMAP, NCR1, NCR2, NCR3, NDN, NDRG2, NDUFC2-KCTD14, NECTIN1, NECTIN2, NECTIN4, NEGR1, NELL2, NEO1, NETO1, NETO2, NFAM1, NFASC, NGFR, NLGN1, NLGN2, NLGN3, NLGN4X, NLGN4Y, NNAT, NOL6, NOMO1, NOMO2, NOMO3, NOTCH1, NOTCH2, NOTCH4, NPDC1, NPHS1, NPHS2, NPR2, NPR3, NPTN, NRCAM, NRG1, NRG2, NRG4, NRN1, NRP1, NRROS, NRXN1, NRXN2, NRXN3, NSG1, NTM, NTRK1, NTRK2, NTRK3, NUAK2, NXPE1, OC90, OGFOD3, OLR1, OPALIN, OSBPL5, OSBPL8, OSCAR, OSMR, OSTM1, OTOF, PACRG, PALD1, PARM1, PARVA, PCDH1, PCDH10, PCDH11X, PCDH12, PCDH15, PCDH17, PCDH18, PCDH19, PCDH7, PCDH8, PCDH9, PCDHA1, PCDHA12, PCDHA13, PCDHA3, PCDHA4, PCDHA5, PCDHA6, PCDHA7, PCDHAC2, PCDHB1, PCDHB11, PCDHB12, PCDHB13, PCDHB14, PCDHB15, PCDHB2, PCDHB3, PCDHB4, PCDHB5, PCDHB6, PCDHB7, PCDHB9, PCDHGA1, PCDHGA11, PCDHGA12, PCDHGA2, PCDHGA3, PCDHGA4, PCDHGA5, PCDHGA7, PCDHGB1, PCDHGB2, PCDHGB3, PCDHGB4, PCDHGB5, PCDHGB6, PCDHGC4, PCDHGC5, PDCD1, PDCD1LG2, PDGFRA, PDGFRB, PDLIM5, PEAR1, PECAM1, PFDN1, PFN2, PGRMC1, PGRMC2, PI16, PIANP, PIGR, PIK3IP1, PILRA, PILRB, PKHD1, PKHD1L1, PLAAT1, PLAAT2, PLAAT4, PLAUR, PLIN1, PLIN5, PLSCR4, PLSCR5, PLVAP, PLXDC1, PLXDC2, PLXNA1, PLXNA2, PLXNA3, PLXNA4, PLXNB1, PLXNB2, PLXNB3, PLXNC1, PLXND1, PMEL, PMEPA1, PNLDC1, PODXL, PODXL2, POLR2J3, PPFIA1, PPP1R3A, PPP1R3F, PRAP1, PRIMA1, PRND, PRNP, PROCR, PROS1, PRRG1, PRRG2, PRRG3, PRRG4, PRUNE2, PSCA, PTGFRN, PTPRA, PTPRB, PTPRC, PTPRD, PTPRE, PTPRF, PTPRG, PTPRH, PTPRJ, PTPRK, PTPRM, PTPRN2, PTPRQ, PTPRR, PTPRS, PTPRT, PTPRU, PTPRZ1, PTTG1IP, PVR, PVRIG, RAB18, RAET1E, RAET1G, RAET1L, RAMP1, RAMP2, RCAN2, RDH16, RECK, RELCH, RELL1, RELL2, RELT, RET, RGMB, RGS9BP, RGSL1, RMDN2, RNF112, RNF122, RNF13, RNF144A, RNF144B, RNF148, RNF149, RNF152, RNF167, RNF180, RNF183, RNF222, RNF24, RNF43, ROBO1, ROBO2, ROBO4, ROR1, ROR2, RPGR, RPRM, RPRML, RTBDN, RTL1, RTN4R, RTP1, RTP2, RTP3, RTP4, RYK, S100A10, SAA2-SAA4, SAMD5, SAYSD1, SCARA3, SCARA5, SCARB1, SCARB2, SCARF2, SCIMP, SDK2, SECTM1, SEL1L, SEL1L2, SELE, SELENOK, SELL, SELP, SELPLG, SEMA4A, SEMA4B, SEMA4C, SEMA4D, SEMA4F, SEMA4G, SEMA5A, SEMA5B, SEMA6A, SEMA6B, SEMA6C, SEMA6D, SEMA7A, SERTM1, SEZ6L, SEZ6L2, SGCA, SGCB, SGCG, SGCZ, SH3TC1, SHISAL1, SHISAL2A, SHISAL2B, SHLD2, SIGIRR, SIGLEC1, SIGLEC10, SIGLEC11, SIGLEC12, SIGLEC14, SIGLEC15, SIGLEC5, SIGLEC6, SIGLEC7, SIGLEC8, SIGLEC9, SIGLECL1, SIGMAR1, SIRPA, SIRPB1, SIRPB2, SIRPG, SIT1, SLAMF1, SLAMF6, SLAMF8, SLAMF9, SLFN12L, SLIT2, SLITRK1, SLITRK2, SLITRK3, SLITRK4, SLITRK5, SLITRK6, SLMAP, SMAGP, SMCO3, SMCO4, SMG8, SMG9, SMIM1, SMIM10, SMIM11, SMIM12, SMIM14, SMIM17, SMIM19, SMIM2, SMIM20, SMIM22, SMIM3, SMIM5, SMIM8, SMIM9, SMLR1, SMOC2, SNPH, SORCS1, SORCS2, SORCS3, SORL1, SPACA1, SPATA3, SPATA31D1, SPATA31E1, SPATA31F1, SPATA9, SPEM1, SPINT1, SPINT2, SPRED1, SPRED2, SPRY1, SPRY2, SPRY3, SPRY4, SSBP2, SSMEM1, ST14, STAB1, STAB2, STX10, STX12, STX16, STX18, STX1B, STX2, STX3, STX5, STX6, STX7, STX8, SUSD1, SUSD2, SUSD3, SUSD4, SUSD6, SYBU, SYT14, SYT15, SYT2, SYT3, SYT5, SYT6, SYT7, SYT8, SYT9, TACSTD2, TAPBPL, TARM1, TAX1BP1, TBC1D23, TBC1D3, TBC1D30, TBC1D7, TCTA, TCTN2, TCTN3, TECTA, TECTB, TENM1, TENM3, TENM4, TEX101, TEX264, TEX29, TEX38, TFRC, TGFA, TGFBR1, TGFBR2, TGFBR3, TGFBR3L, THAP4, THBD, THSD1, THSD4, THSD7A, THSD7B, THY1, TIE1, TIMD4, TLR1, TLR10, TLR2, TLR3, TLR4, TLR5, TLR7, TLR8, TMCO2, TMCO5A, TMED1, TMED10, TMED2, TMED3, TMED4, TMED5, TMED7, TMED9, TMEFF1, TMEM106A, TMEM106B, TMEM108, TMEM11, TMEM123, TMEM130, TMEM131L, TMEM132A, TMEM132B, TMEM132D, TMEM132E, TMEM154, TMEM158, TMEM167A, TMEM183A, TMEM190, TMEM191B, TMEM210, TMEM213, TMEM231, TMEM240, TMEM25, TMEM252, TMEM51, TMEM52, TMEM53, TMEM59, TMEM59L, TMEM61, TMEM89, TMEM9, TMEM92, TMEM95, TMEM98, TMEM9B, TMIGD1, TMIGD2, TMX1, TMX4, TNFRSF10C, TNFRSF11A, TNFRSF12A, TNFRSF13B, TNFRSF13C, TNFRSF14, TNFRSF17, TNFRSF18, TNFRSF19, TNFRSF1A, TNFRSF1B, TNFRSF21, TNFRSF25, TNFRSF4, TNFRSF8, TNFRSF9, TNFSF11, TNFSF13B, TNFSF14, TNFSF8, TNMD, TP53I13, TPBG, TPBGL, TRAF3IP3, TRAT1, TRDN, TREM1, TREM2, TREML1, TREML2, TREML4, TRIL, TRIM13, TRIM55, TRIQK, TSC2, TSNARE1, TTC14, TTI2, TXNDC11, TXNDC15, TXNDC16, TYRO3, TYROBP, TYRP1, ULBP1, ULBP2, UMODL1, UNC5A, UNC5B, UNC5D, UNC79, UPK2, UPK3A, UPK3B, UPK3BL1, UQCC5, VASN, VCAM1, VLDLR, VOPP1, VSIG1, VSIG10, VSIG10L, VSIG2, VSIG4, VSIG8, VSTM1, VSTM4, VSTM5, WDFY4, WDR11, WDR33, WHRN, WNT10A, XG, ZAN, ZNRF3, ZNRF4, ZP1, ZP2, ZP3, ZP4, ZPLD1
